Paper: PMC10536146
Source: Rummagene, which extracts columns of genes from supplementary tables. Genes are given as human symbols even where the study used another organism, and not in the table's order.

Column: Table_2.docx-0-Gene_Symbol_s
Caption: Click here for additional data file
Genes (32): IL36RN IL34 IL37 ITGAE S100A8 LAMP3 KRT16 IL23A NKG7 NOS2 CD1C ITGAX IL36G CD274 GZMK IL23R IL12B IFNG RPLP0 LILRB1 FOXP3 IL19 KRT15 IL26 FLG IL17A CTLA4 LILRB2 IL24 IDO1 IL20 CD69

Column: Table_4.xlsx-KC_moran_result-Spatial_autocorrelation_test_results_p_values_of_genes_displayed_in_the_keratinocyte_subset_avergage_gene_expression_heatmap_Figure_6B
Caption: Click here for additional data file
Genes (13): IL36G DEFB4B KRT10 KRT1 DEFB4A FABP5 S100A8 LCE3D KRT14 CDSN SPRR2G KRT15 KRT5

Column: Table_3.xlsx-Tcell_moran_result-Spatial_autocorrelation_test_results_p_values_of_genes_displayed_in_the_NK_cell_and_T-cell_subset_avergage_gene_expression_heatmap_Figure_4B
Caption: Click here for additional data file
Genes (19): CXCL13 CD3D FOXP3 IL2RA PRF1 TNFSF11 IFNL1 IL17F CD8B TIGIT IFNG IL26 GZMK GNLY KLRB1 CD8A IL17A GZMH IL23R
